Paper: PMC6411919
Source: Rummagene, which extracts columns of genes from supplementary tables. Genes are given as human symbols even where the study used another organism, and not in the table's order.

Column: 41467_2019_9092_MOESM4_ESM.xlsx-edgeR_results-Supplementary_Data_1_-_Genes_differentially_expressed_in_CKI_and_non-CKI
Caption: Transcriptional profiling of protocol biopsies from 42 kidney allografts in the **1**  Supplementary Data 1
Genes (427): A1CF, ABAT, ABHD6, ABI3, ABI3BP, ACAA1, ACADM, ACADSB, ACAT1, ACKR1, ACKR3, ACO1, ACOT13, ACOX2, ACSF2, ACSM2B, ACSM3, ACSM5, ACTG1, ACTG2, ACTN1, ADAMTS2, ADH6, ADRB1, AEBP1, AFP, AGMAT, AGXT2, AHNAK, AK4, AKR1B1, ALAD, ALDH1L1, ALDH2, ALDH3A2, ALDH4A1, ALDH6A1, ALDH7A1, ANGPT2, ANGPTL2, ANGPTL3, ANGPTL5, ANTXR1, ANXA1, ANXA2, ANXA5, AOC1, AOX1, APOA2, APOE, APP, ARL4C, ARSF, ASB13, ASB15, ASB9, ASPDH, ASPN, ASS1, ATOX1, ATP5MJ, ATP5PF, AXL, AZGP1, BGN, BHMT, BORCS7, BPHL, C1QTNF3, C1R, C1S, C1orf115, C3, CAPN6, CAV1, CAVIN1, CCDC80, CCL13, CCL2, CCL20, CCN1, CCND2, CD1E, CD248, CD36, CD40, CD44, CD63, CD99, CES2, CFH, CGNL1, CHDH, CHI3L2, CHP2, CILP, CISD1, CLRN3, CMBL, CNN1, COL12A1, COL14A1, COL1A1, COL1A2, COL3A1, COL4A1, COL5A2, COL6A3, COMP, COQ3, COX6C, CPE, CRABP1, CRABP2, CRYM, CTHRC1, CTSK, CTSS, CTSW, CXCL1, CXCL6, CYB5A, CYBRD1, CYP27B1, CYP4F3, DAO, DCN, DDIT4L, DEPP1, DEPTOR, DHRS4, DHTKD1, DMGDH, DNAJC12, DNAJC16, DPEP1, DPT, DPYS, DPYSL3, EAF2, ECHDC3, ECHS1, ECI2, EDIL3, EDN1, EDN2, EGR1, EHD2, EHHADH, ELN, EMP1, EMP3, ENPP6, ERICH4, ESAM, ETFA, FABP1, FABP4, FAH, FAM180B, FBLN1, FBLN2, FBN1, FBP1, FMOD, FN1, FNDC1, FSTL1, FTCD, FTL, FUOM, FXYD5, G6PC1, GALM, GAS1, GBP2, GBP3, GCH1, GGACT, GGH, GIPC2, GJA1, GLDC, GLIPR2, GLOD5, GLRX5, GLT8D2, GLUD1, GLYAT, GPAT3, GPR137B, GPR155, GPT2, GPX3, GPX7, GRHPR, GSN, GSTA1, GSTA2, GSTO1, GSTP1, HAAO, HCFC1R1, HIBCH, HMGCL, HNF4A, HOPX, HPD, HPGD, HSPA2, HSPE1, IDNK, IFI16, IFI44, IFITM1, IFITM2, IFITM3, IFNGR1, IGF1, IGF2, IL33, IMPDH2, IQGAP2, ISLR, ITGB1, ITGB6, ITM2A, IYD, KCNH6, KDELR3, KHK, KIAA1191, KIF21A, LAPTM5, LCN2, LDHA, LGALS1, LGALS3BP, LHFPL6, LMCD1, LOX, LPAR1, LRRC17, LRRN1, LSM3, LSP1, LUM, LYPLAL1, MAB21L4, MAIP1, MAOB, MARCKS, MCAM, MDK, MEDAG, MEOX1, MEOX2, MFAP2, MFAP4, MFAP5, MGP, MIOX, MMP2, MMP7, MMUT, MRLN, MRO, MSRA, MTARC2, MTIF3, MTTP, MYADM, MYC, MYL12A, MYOC, MYOF, NDRG1, NECAB2, NET1, NHERF1, NIBAN1, NNMT, NPR3, NQO2, NR1I3, NUPR1, OGN, OLFML2B, OMD, PAMR1, PANK1, PBLD, PCK2, PCOLCE, PDGFRL, PECAM1, PECR, PHYH, PI16, PIPOX, PLA2G12B, PLA2G2A, PLAC9, PLAU, PLIN1, PLP2, PLSCR1, PLVAP, PMP22, PNPLA3, PPCS, PRELP, PRND, PROM1, PROZ, PRRX1, PTGFRN, PTGIS, PTMA, PXMP2, QDPR, QPCT, QPRT, RACK1, RBM47, RDH12, RGN, RIDA, RND3, RNF144B, RNF152, RNF212B, RPL10A, RRAS, RTCA, RTN4, S100A10, S100A11, S100A13, S100A16, S100A4, S100A6, SAA1, SAMHD1, SAT2, SCARA5, SDCBP, SDHD, SELENOP, SEPHS2, SERPINC1, SERPINF1, SERPING1, SFRP2, SFRP4, SFXN1, SFXN2, SH3YL1, SLC30A9, SLC4A4, SLC51B, SLC6A13, SLC6A18, SMLR1, SMOC2, SMPDL3A, SNX4, SOD2, SORD, SOX4, SPARC, SPARCL1, SPON1, SRPX, ST3GAL1, STING1, STMN1, STRADB, SUCLG1, SUCLG2, SUGCT, SYCP2, TAGLN2, TAX1BP3, TDP2, TES, TGFB3, TGFBI, THBS1, THBS2, THBS4, TIMP1, TM4SF5, TM7SF3, TMEM106A, TMEM174, TMEM176A, TMEM192, TMEM256, TMEM273, TMSB10, TNC, TNFAIP2, TNFAIP6, TPM1, TPM4, TPRG1L, TRIM22, TSKU, TST, TTC38, TUBA1A, TUBAL3, TUBB6, TWIST1, TXNDC17, UGT2B7, UPB1, UPP2, UQCRQ, VCAN, VIM, VSIG4, VWF, WDR72, XG, ZYX

Column: 41467_2019_9092_MOESM5_ESM.xlsx-TableS3_Multiple_t_tests_of_Acu-Supplementary_Data_2_-_Comparison_of_acute_rejection_associated_genes_at_3_months
Caption: in protocol biopsies or indication biopsies (including borderline changes) was similar among the groups (**2**)  Supplementary Data 2
Genes (184): ADCY7, AIF1, AIM2, AKNAD1, ANKRD22, AOAH, APOL6, ARHGAP25, ARHGAP30, ARHGAP45, ARHGAP9, ATP2A3, BCL11B, BCL2A1, BIN2, BIRC3, BTN3A1, C16orf54, C1QBP, C1QC, C1orf162, CALHM6, CARD16, CASP1, CCL5, CCR5, CD2, CD247, CD27, CD274, CD33, CD3G, CD48, CD52, CD53, CD6, CD69, CD86, CD8A, CLEC10A, CLIC2, CORO1A, CRLF3, CRTAM, CSF1R, CSF2RB, CST7, CSTA, CTSS, CXCL10, CXCL11, CXCL9, CYBB, CYTIP, DEF6, DOCK2, EFHD2, EOMES, EVI2A, EVI2B, FCER1G, FERMT3, FYB2, GABBR1, GBP1, GBP2, GBP4, GBP5, GIMAP2, GIMAP4, GIMAP5, GIMAP6, GLIPR1, GMFG, GPR171, GPR18, GPR65, GZMA, GZMK, HCK, HCLS1, HCST, HLA-DRA, HLA-F, IDO1, IFI16, IFI30, IGSF6, IL10RA, IL15RA, IL16, IL2RB, IRF1, IRF8, ISG20, ITGAL, ITGAM, ITGB2, ITK, JAML, JTB, KLRK1, LAIR1, LAPTM5, LAT, LAT2, LCK, LCP1, LCP2, LILRB1, LILRB2, LILRB3, LILRB4, LST1, LY86, LY96, LYN, LYZ, MAP4K1, MARCHF1, MCUB, MNDA, MPEG1, MS4A4A, MS4A6A, MYO1F, NCF2, NCF4, NCKAP1L, NKG7, NLRC3, NLRC5, P2RY13, PARVG, PLAC8, PLEK, PPP1R18, PRKCB, PSMB10, PSMB8, PSMB9, PSME2, PTPRC, PVRIG, PYCARD, RAC2, RASAL3, RASSF2, RASSF5, RCSD1, RGS19, RHOH, RNASE6, RUNX3, SAMSN1, SASH3, SELL, SELPLG, SERPINB9, SIRPG, SLA, SLAMF8, SNX20, ST8SIA4, STAT4, STK10, TAP1, TBC1D10C, THEMIS2, TIGIT, TLR1, TLR7, TLR8, TNFAIP3, TNFRSF1B, TNFSF13B, TRAT1, TRIM21, TRIM22, TYROBP, UBE2L6, VAV1, WARS1, ZAP70

Column: 41467_2019_9092_MOESM6_ESM.xlsx-TableS4_Multiple_t_tests_of_Inj-Supplementary_Data_3_Comparison_of_acute_kidney_injury_associated_genes_at_3_months
Caption: CKI group and only 1 in the rest of the study population (Supplementary Data **3**)  Supplementary Data 3
Genes (29): ADAM9, ADAMTS1, AKAP12, CDH6, CTSS, EGR1, EVI2A, FCGR3A, FOS, ITGB3, ITGB6, LCN2, LTF, MEGF11, NFKBIZ, NNMT, OLFM4, OSMR, PI15, PTPRC, PTX3, RARRES1, S100A8, SERPINA3, SLPI, SOD2, TMEM252, VCAN, VMP1
